Paper: PMC11727511
Source: Rummagene, which extracts columns of genes from supplementary tables. Genes are given as human symbols even where the study used another organism, and not in the table's order.

Column: cimb-46-00840.nxml-Table_1-Target
Genes (8): GAPDH, LY6E, LY6H, LY6K, NANOG, POU5F1, PSCA, SOX2
